Gene lists read by software from the paper's tables and supplementary files (Rummagene). Names were converted to human gene symbols, whatever the organism studied; row order is not kept.

Genes (5): CCL20, CXCL10, WEE1, MUS81, GAPDH
Column: 13046_2021_2120_MOESM3_ESM.xlsx-Supplement_table_3-primer-Unnamed_2
Caption: Plus* (#9109, Takara) and then reverse transcribed into cDNA using PrimeScript RT Master Mix (#RR0**3**)  Additional file 3: Table S3

Paper: PMC8501558
